Paper: PMC10894237 (part 19 of 23)
Gene lists read by software from the paper's tables and supplementary files (Rummagene). Names were converted to human gene symbols, whatever the organism studied; row order is not kept.

Column: 41467_2024_45902_MOESM10_ESM.xlsx-Tab3_GSEA_GMT_Gene_Set-Unnamed_473
Genes (25): LYRM9, GSTM1, RNF112, OR2G2, NOLC1, MESP1, DYNC1I2, TRIM2, TOMM70, MEP1A, SFRP1, FANCM, ANXA4, RIOK2, PRKACB, PLA2G6, LRRTM1, PAK6, SPACA1, WDR54, ADPRM, CTAG2, MAN1C1, MTX1, MUC20

Column: 41467_2024_45902_MOESM10_ESM.xlsx-Tab3_GSEA_GMT_Gene_Set-Unnamed_474
Genes (27): KLF4, DNAJB14, RNF20, EZH2, DLL3, MEP1B, MAPT, NOP14, ZNF18, PLCL1, RETN, EIF1AX, LAMB3, PAMR1, FARS2, PCGF2, HOXD8, CHD4, ZDHHC21, DYNLL1, OR2G3, CENPQ, OTOP3, OPTN, MYL6, SLC67A2, GSTM2

Column: 41467_2024_45902_MOESM10_ESM.xlsx-Tab3_GSEA_GMT_Gene_Set-Unnamed_475
Genes (26): FARSA, OR2H1, LIMD1, DYNLRB1, SAFB2, KCND3, TAFA4, DHRS11, NOP16, RAD1, PCF11, RNF41, P2RX5, PLD1, LMO2, RNGTT, COPA, ELAC2, GSTM4, RAB42, MEPE, KANK4, TENT2, MLYCD, NEURL4, S1PR1

Column: 41467_2024_45902_MOESM10_ESM.xlsx-Tab3_GSEA_GMT_Gene_Set-Unnamed_476
Genes (27): TMEFF2, FASLG, UNG, HIPK3, GTF2A1, H4C3, WEE1, PAQR6, HERC2, ASTN1, ZFYVE28, CRYL1, PLEKHB1, ZNF286A, MFRP, OR2J2, CEP44, FARSB, NOP2, GGCT, HNRNPA3, E2F6, USP16, KRT23, GOLM2, ROMO1, NKX2-2

Column: 41467_2024_45902_MOESM10_ESM.xlsx-Tab3_GSEA_GMT_Gene_Set-Unnamed_477
Genes (27): E4F1, PLEKHG1, CNRIP1, TMOD2, FAU, TMEM255A, PBX1, SF3A3, PRDM4, ASPH, ARGLU1, ANOS1, FLG, RPA1, BAG4, PCDH17, GALR1, PPAT, TUBB2B, TBL1Y, OR2L3, GTF2A2, MMD2, NOP58, NASP, FLOT2, RNF126

Column: 41467_2024_45902_MOESM10_ESM.xlsx-Tab3_GSEA_GMT_Gene_Set-Unnamed_478
Genes (26): SLC6A6, EAPP, PHF21A, FBL, MRPS18B, NSRP1, CLEC14A, PBX3, QNG1, DCP2, OR2T1, RPA2, DAW1, NOX1, PIAS3, GTF2F2, PLEKHG3, ADAP2, SERP1, GINS2, THOP1, KIAA0513, TM9SF4, RAB27A, ASF1A, MMP20

Column: 41467_2024_45902_MOESM10_ESM.xlsx-Tab3_GSEA_GMT_Gene_Set-Unnamed_479
Genes (26): ASIC2, GTF2H2, FBLN1, MCM7, RPF2, PCGF5, NR4A1, ACAT2, TP53, CINP, PAQR7, NPAS4, FBXO5, CALCA, MMP21, PLEKHH1, PSAP, GNG12, TNMD, OR2T10, ZNF664, KLHDC1, CBL, IGFBP3, CEP55, EARS2

Column: 41467_2024_45902_MOESM10_ESM.xlsx-Tab3_GSEA_GMT_Gene_Set-Unnamed_480
Genes (27): RTEL1, EBNA1BP2, ENPP3, CAMKK1, BACE1, FCF1, GTSE1, TMEM154, RPL10A, UHRF1, GSG1, GRIN3A, SLFN13, PHLDA2, PLP1, AGFG2, PAPLN, CRIM1, OR2T12, NSDHL, MRPL58, RORB, GATA2, PLCG1, TMEM109, PCMTD2, MMP26

Column: 41467_2024_45902_MOESM10_ESM.xlsx-Tab3_GSEA_GMT_Gene_Set-Unnamed_481
Genes (26): C1D, RAD18, RDH10, ECD, PGK1, PLXNC1, RHBDL3, CTDSP2, NUP88, OR2T2, VSX2, SHQ1, KANK2, FDPS, CDK12, GYG2, DMTN, DDIT4, KRT6B, RNF168, NSUN2, TRMT5, MMP27, PCNX2, RPL11, HPSE2

Column: 41467_2024_45902_MOESM10_ESM.xlsx-Tab3_GSEA_GMT_Gene_Set-Unnamed_482
Genes (25): PDCL, POLR1D, LENG8, MOGAT3, PAPOLG, SMOC2, SMARCC2, EPB41L4A, USP32, ZMYM6, FOXC1, PIR, PMEL, FDX2, RPL12, NUDCD1, DKC1, NECTIN3, MACROH2A2, RDX, ECT2, CDHR1, AMBP, CCDC127, OR2T27

Column: 41467_2024_45902_MOESM10_ESM.xlsx-Tab3_GSEA_GMT_Gene_Set-Unnamed_483
Genes (27): KRTAP4-9, SPTSSA, HAUS3, MVP, SLIT1, GTF3A, C1GALT1, FDXR, ACKR3, GNG2, SIRT3, NANOS1, MORC1, NUDT15, PMP2, MT2A, RPL13, OR2T33, MECR, LRATD1, TSPAN6, ARL5A, EDC4, HADH, PDPK1, LBR, CCNB1

Column: 41467_2024_45902_MOESM10_ESM.xlsx-Tab3_GSEA_GMT_Gene_Set-Unnamed_484
Genes (27): EEF1A1, NUDT19, FURIN, LIG3, MOSPD1, PIP5K1B, CYP27C1, CTTN, BCL2L12, MRGPRD, PNLIPRP3, ESPN, ZDHHC23, PRKAR1A, CCN1, FEN1, HAPLN1, GALT, SSB, RPL14, TRHDE, MECP2, OR2T4, DNAJC7, PDZK1, TUBB4B, RPS4Y1

Column: 41467_2024_45902_MOESM10_ESM.xlsx-Tab3_GSEA_GMT_Gene_Set-Unnamed_485
Genes (27): CEP43, PNMA8A, CREBZF, RPL18, PEA15, OR2T5, CARHSP1, ALAS1, MX1, HOXD1, NUDT5, CA5B, SLC39A14, WDR45, RRAD, NREP, SRP19, MRGPRX1, LARP6, EMC9, TPST1, MLX, HAUS1, SHISA6, EEF1B2, FOXF1, PSMG4

Column: 41467_2024_45902_MOESM10_ESM.xlsx-Tab3_GSEA_GMT_Gene_Set-Unnamed_486
Genes (25): MDFI, RRAS, FGFR1OP2, H2BC12, SZRD1, NR2F2, EEF1G, SLC39A13, RPL18A, RPAIN, ZNF787, HAUS4, HDAC6, PEX19, NUP107, MZF1, PODXL2, OR2W1, MRGPRX2, AK3, MAPT, PAPSS1, FECH, SLC25A30, MYC

Column: 41467_2024_45902_MOESM10_ESM.xlsx-Tab3_GSEA_GMT_Gene_Set-Unnamed_487
Genes (27): TMEM88, CDH3, COX5B, OSBPL7, FH, SLC1A4, WDFY3, ESM1, MRGPRX4, NSMCE2, DEPDC1B, RPL19, POLR3G, OR3A1, ASTL, FGF5, TPST2, EEF2, PKNOX2, FLRT1, NUP155, PCLO, PFKFB4, RRAS2, PIGO, HAUS6, HNRNPAB

Column: 41467_2024_45902_MOESM10_ESM.xlsx-Tab3_GSEA_GMT_Gene_Set-Unnamed_488
Genes (26): PGM2, LMNB1, CLN3, LHFPL3, PAQR5, NUP35, SIX1, RPL23, SNAPC3, SMIM8, MUC1, FIP1L1, RSAD2, SEMA4F, IGF2BP1, CHST15, CMTM2, EEFSEC, TCHH, POPDC3, AGBL5, NUDT7, OR3A2, FKRP, GLCCI1, MS4A10

Column: 41467_2024_45902_MOESM10_ESM.xlsx-Tab3_GSEA_GMT_Gene_Set-Unnamed_489
Genes (26): MT1B, ILRUN, MS4A13, AGPAT3, RPL24, FIS1, OR3A3, INSIG2, KIAA1549, CRADD, ANTXR1, PHOSPHO1, PPID, HMGB1, NUP37, PHF8, OCA2, RNF8, RTN1, HAUS8, MLLT1, MAFB, INPP5E, PTPRF, POU3F1, POLE3

Column: 41467_2024_45902_MOESM10_ESM.xlsx-Tab3_GSEA_GMT_Gene_Set-Unnamed_490
Genes (26): OR4C11, FLII, ARX, POU3F2, EFTUD2, RPL27, TCFL5, SHC4, PGLYRP1, PARD6G, NUP43, RCC1, SNRPD2, PRELID3B, MAPK8, STXBP4, PHLDA1, CAP1, EDEM2, COL6A1, PRAC1, EFNA1, MS4A5, PDPK1, RTN4, RRM1

Column: 41467_2024_45902_MOESM10_ESM.xlsx-Tab3_GSEA_GMT_Gene_Set-Unnamed_491
Genes (27): ETFDH, OR4C3, FNBP4, MSGN1, UCHL3, RUNX2, CCT2, MT1H, GALK2, TCP11L1, GPC4, RHOC, UBOX5, PUDP, GATA3, POU3F3, THADA, TFDP2, EGLN2, NUP88, PYM1, RPL27A, PNO1, SLC38A10, MMD, PHLDB2, SOX1

Column: 41467_2024_45902_MOESM10_ESM.xlsx-Tab3_GSEA_GMT_Gene_Set-Unnamed_492
Genes (27): QRFPR, HMGA2, KCNJ6, DES, IAPP, ZC3HAV1, SMARCC1, WDHD1, PPA1, GSC2, C9orf40, KHSRP, EIF1, MT1B, SLBP, OR4D1, FNTB, DNAAF5, HUNK, GATA5, PHLPP2, RYR2, NUP58, TMEM100, RPL3, UQCR10, GLDN

Column: 41467_2024_45902_MOESM10_ESM.xlsx-Tab3_GSEA_GMT_Gene_Set-Unnamed_493
Genes (27): FES, MTNR1B, EIF1AD, S100A16, TPP1, NXPH4, SSTR2, RPL30, MPHOSPH9, ERGIC1, ABHD15, ADCY9, MSI2, SMTN, FTSJ1, PPARGC1A, CER1, PHOSPHO2, GATA6, CD74, VSX1, BMP2, VAX2, OR4D10, COL5A1, HELLS, HOOK2

Column: 41467_2024_45902_MOESM10_ESM.xlsx-Tab3_GSEA_GMT_Gene_Set-Unnamed_494
Genes (27): GPR176, EIF2B1, DNAJB6, CYBRD1, AARS1, HACL1, NXT2, ADAM12, MXI1, TUBA1B, HIF1AN, POLD1, OR4D11, CD70, HIGD1A, PHTF1, SAMD9, S100A4, RPL35, PPARGC1B, SLC6A5, FBL, DMKN, MRPS23, FTSJ3, MUC17, PLGRKT

Column: 41467_2024_45902_MOESM10_ESM.xlsx-Tab3_GSEA_GMT_Gene_Set-Unnamed_495
Genes (27): EIF2B2, CELF2, DHX40, OR4D9, HNRNPR, CAP1, LTBP1, PLEKHB2, ZEB2, FA2H, NR4A3, OAS2, STK11IP, PI4K2B, CARM1, IHH, H4C3, AQP5, HMX2, MUC7, AP3M2, FUBP1, KRT34, RPL35A, CERK, S1PR1, PPFIBP2

Column: 41467_2024_45902_MOESM10_ESM.xlsx-Tab3_GSEA_GMT_Gene_Set-Unnamed_496
Genes (26): PDHB, OR4K17, OAT, LANCL1, NMB, EIF2B3, PIAS3, SIX3, PLXNA2, MYBPC3, RPL36, PTK2, COLGALT2, IFT46, S1PR3, FGD6, PPM1H, FUS, CUX1, DDAH1, VMP1, GGA2, RAPH1, PSMA1, NELFB, H4C11

Column: 41467_2024_45902_MOESM10_ESM.xlsx-Tab3_GSEA_GMT_Gene_Set-Unnamed_497
Genes (27): ANO4, ARIH2, L3MBTL1, BRIP1, PIGF, SAMD12, HTR2C, LSM4, GCNA, EIF2B4, RPL37A, MYF5, EEF2, GSPT1, TMEM59L, MNX1, FXN, POLR2A, BBC3, FBXO21, PPP1R14C, GET3, ODC1, CDK5, OR51B6, HJURP, GRIK1

Column: 41467_2024_45902_MOESM10_ESM.xlsx-Tab3_GSEA_GMT_Gene_Set-Unnamed_498
Genes (27): C1QBP, LARS2, RPL4, CRYBA2, SAMD9, HLA-DOA, VGLL3, MPDU1, CEP95, EIF2B5, BTC, PTPN12, NKX2-8, OGFOD1, PPP1R3D, MMP14, OR51D1, NANOGNB, CES1, HK2, RNF7, SERTM1, G3BP2, SUPT4H1, MMP16, PIGK, PRNP

Column: 41467_2024_45902_MOESM10_ESM.xlsx-Tab3_GSEA_GMT_Gene_Set-Unnamed_499
Genes (27): SFRP1, AKR1B15, DPEP1, GAB2, ATXN1, DYNLL2, S100A10, OPA1, DAAM1, PNN, RPL6, SLC30A3, APOH, NANOS2, SAMD9L, ENPP2, FOXC1, GNA12, POU2AF1, OR51F2, PPP2R5A, CTH, PKP4, LAMA3, ADO, EIF2S1, HLTF

Column: 41467_2024_45902_MOESM10_ESM.xlsx-Tab3_GSEA_GMT_Gene_Set-Unnamed_500
Genes (25): RRAD, LYRM2, ORC6, KCNMA1, CYRIA, PRDM7, SCARA3, EIF2S2, GABPA, ZIC4, TRANK1, OR51T1, ATP8B4, NCR2, RPL8, LONRF3, PLA2G3, PRKAR1A, DET1, PLEK2, RNH1, HMGB1, RUVBL1, BMX, NAV2

Column: 41467_2024_45902_MOESM10_ESM.xlsx-Tab3_GSEA_GMT_Gene_Set-Unnamed_501
Genes (27): ZNF768, GABPB1, HOXC11, SENP2, SSTR1, TMEM141, SLC5A6, TPR, SOX9, NDST4, SH3KBP1, SCG2, UPF1, PKNOX1, NMT1, PRKCB, HMGB2, IL1R1, OSTM1, HPSE2, TINCR, OR51V1, UAP1, EIF3A, RPLP0, DGKZ, SHOC1

Column: 41467_2024_45902_MOESM10_ESM.xlsx-Tab3_GSEA_GMT_Gene_Set-Unnamed_502
Genes (26): SLCO2A1, OTUD6B, SCG5, RPLP1, ITGA7, CALU, IP6K1, PTBP1, HMGB3, THRA, PHC1, FEV, ANTXR2, PSMC4, DPY19L2, OR52A1, HERPUD2, PRKCH, PLCB4, NEUROD2, GADD45GIP1, EIF3B, ATOH1, KCNN3, CDC42EP4, ESRP2

Column: 41467_2024_45902_MOESM10_ESM.xlsx-Tab3_GSEA_GMT_Gene_Set-Unnamed_503
Genes (26): RSRC2, DNPEP, PRKCZ, RHEB, SCN2A, HEG1, OXNAD1, GAPDH, PLEC, TRIM4, LMNB1, UNC5C, EIF3CL, NEUROD4, SRP68, CST3, PANK1, COX4I1, RPLP2, OR52A5, TMEM158, ZNF711, PENK, PITX2, IRF1, DBF4

Column: 41467_2024_45902_MOESM10_ESM.xlsx-Tab3_GSEA_GMT_Gene_Set-Unnamed_504
Genes (25): SCN9A, CCDC85C, FUT8, C3orf70, NPEPL1, SBF1, RPP21, PLEK2, NEUROD6, HOXC11, P2RX2, TTC3, ACLY, OR52B2, PRKD3, RAB3A, CLEC2B, GAR1, HMMR, KLHL20, ESX1, OAF, THRSP, EIF3D, CGGBP1

Column: 41467_2024_45902_MOESM10_ESM.xlsx-Tab3_GSEA_GMT_Gene_Set-Unnamed_505
Genes (23): COX6C, ARHGEF2, FN1, MIF4GD, P2RX7, EIF3E, NSG2, CDC42EP4, ETFA, PLEKHA3, PRMT1, SEC14L1, NEUROG1, CAB39, FOXF1, OR52B6, ANKRD37, ESYT3, RPP38, SDC4, LUM, CERS4, PRMT7

Column: 41467_2024_45902_MOESM10_ESM.xlsx-Tab3_GSEA_GMT_Gene_Set-Unnamed_506
Genes (25): GART, SEC24D, DDX39A, PLEKHA6, RRN3, FBLN7, ANXA2R, PGS1, NDE1, WNT7A, RPS11, PTGDS, OR52E8, EPB41L4A, NSD2, PRDX1, PA2G4, CCR1, LYPD6, RIDA, EIF3F, PRODH, NKX2-1, ST6GALNAC3, ITGBL1

Column: 41467_2024_45902_MOESM10_ESM.xlsx-Tab3_GSEA_GMT_Gene_Set-Unnamed_507
Genes (25): PLEKHA7, GBP4, HOXC4, GIT2, GATC, GAS2L1, ESPN, PRAC1, SPIN1, OR52I2, NKX2-2, PDK1, YY1, PABPN1, RPS12, MATR3, SHOX, ENDOV, M6PR, EIF3G, SECTM1, NECTIN2, SINHCAF, WNT10A, PROS1

Column: 41467_2024_45902_MOESM10_ESM.xlsx-Tab3_GSEA_GMT_Gene_Set-Unnamed_508
Genes (26): GBF1, GRIK3, PRR5, GNAS, RNF138, NLRP4, CNTNAP3, GDAP1, DNAJB1, BAHCC1, RPS13, KIF22, CHD5, TMEM165, SEMA4B, PLEKHB2, UBB, DNAL1, TIMM8A, HNRNPAB, EYA2, USP19, EIF3H, PACRG, OR52K2, ELMOD1

Column: 41467_2024_45902_MOESM10_ESM.xlsx-Tab3_GSEA_GMT_Gene_Set-Unnamed_509
Genes (26): PLEC, TRIM6, POU4F2, EIF3I, PAICS, MRAP, RPS15A, ACTRT2, OR52L1, PSMA3, GEMIN2, MRPL12, PLEKHG2, SERPINB2, CASC3, TRIM61, BBIP1, CDKN3, NLRP5, PRSS33, FKBP1A, GFRA2, HNRNPC, GCA, IDNK, HES2

Column: 41467_2024_45902_MOESM10_ESM.xlsx-Tab3_GSEA_GMT_Gene_Set-Unnamed_510
Genes (24): MYB, GEMIN4, SERPINB7, PLEKHG4, COCH, OR52M1, UGCG, PALM2AKAP2, ZNF521, EIF3J, FEV, NLRP8, PCLAF, BRCA1, PDK1, ASPH, ODR4, LGALSL, GSK3B, ELAPOR1, P4HB, RPS16, HNRNPD, PRUNE2

Column: 41467_2024_45902_MOESM10_ESM.xlsx-Tab3_GSEA_GMT_Gene_Set-Unnamed_511
Genes (26): NLRP9, YES1, PAPOLA, HNRNPF, ETAA1, GEMIN5, EIF3L, TWF2, COL24A1, PASK, PLEKHJ1, ETFRF1, CYCS, DRD2, SERPINE1, SEC14L5, EGR3, CLN6, OR52R1, CAP2, ST18, KRT86, KHSRP, RPS18, ZNF703, PSAP

Column: 41467_2024_45902_MOESM10_ESM.xlsx-Tab3_GSEA_GMT_Gene_Set-Unnamed_512
Genes (25): CALM3, NEUROG2, MAN2B1, ERRFI1, EIF3M, PARP1, DMAC2, MYL12B, RPS19, HNRNPH1, PSEN2, VSTM4, VPS37D, MPI, TMEM243, TNFRSF1A, GEMIN8, SH2D4A, NMS, OR52W1, SLC6A1, PLEKHM1, ASB6, RNGTT, ATP5MJ

Column: 41467_2024_45902_MOESM10_ESM.xlsx-Tab3_GSEA_GMT_Gene_Set-Unnamed_513
Genes (24): ARL8B, SPC25, PTCD3, GET4, DKK1, CPM, SH3RF1, BCHE, OR56A1, MARCKSL1, EIF4A1, KIF3A, RPS2, PLEKHO2, HNRNPL, SGPL1, DLGAP1, PCDHB1, NAV2, PTPRF, TFAP2B, NOBOX, PRR11, B4GALT1

Column: 41467_2024_45902_MOESM10_ESM.xlsx-Tab3_GSEA_GMT_Gene_Set-Unnamed_514
Genes (26): PCOLCE, HPN, SLITRK4, LIMD2, SH3RF2, HOXB3, ID2, TACO1, EIF4A3, APCDD1, GIT2, PCMT1, PAPOLA, GPC4, ZNF404, PTEN, RNF44, PLS1, SLF2, OR56A4, GFER, NMI, TCF20, NOTO, RPS20, HNRNPR

Column: 41467_2024_45902_MOESM10_ESM.xlsx-Tab3_GSEA_GMT_Gene_Set-Unnamed_515
Genes (26): DGCR6, CDC25A, NOX3, ARHGEF10, CLCN7, RPS21, NUP37, KCNAB2, NT5C1A, FAM120C, EIF4B, LDLRAD4, PM20D2, MT1H, GFM1, TCF7, DSCC1, PDCD2L, OR56B1, ICAM2, ZFPL1, KRTAP15-1, HMGN3, HNRNPU, SHC3, PTPRZ1

Column: 41467_2024_45902_MOESM10_ESM.xlsx-Tab3_GSEA_GMT_Gene_Set-Unnamed_516
Genes (26): HNRNPDL, APPL1, OR5AU1, AKR7A2, PIK3CG, DHCR7, QDPR, RPS23, SHISA5, PNMA1, NPFFR1, EIF4E, SCEL, CRHBP, PDCD6, PFDN5, GGPS1, MAP6, PMEL, ZBED8, FOXL2, NKX2-8, OTULINL, SNCA, ZFYVE26, MIMS1

Column: 41467_2024_45902_MOESM10_ESM.xlsx-Tab3_GSEA_GMT_Gene_Set-Unnamed_517
Genes (26): VTI1A, RPS3, PRKCE, TSN, SIAH2, FOXL2, EML2, AVPR1A, EIF4G1, MIB1, OSGIN2, NPHS2, HERPUD2, COL8A1, GINS1, ABCB7, QPCT, ECRG4, FLI1, ZNF593, SLC32A1, CD63, PGBD5, HOOK1, PNRC2, OR5C1

Column: 41467_2024_45902_MOESM10_ESM.xlsx-Tab3_GSEA_GMT_Gene_Set-Unnamed_518
Genes (24): R3HCC1L, HOXD13, MARCHF10, NPSR1, NF2, SIPA1L3, CABLES1, CASP3, POLDIP2, UCHL3, SYNE3, ADAMTS15, SULT1A2, SPRTN, RPS4X, PARP4, PGK1, NCOA5, EIF4G2, GINS2, ST3GAL6, OR5I1, PPCDC, RACGAP1

Column: 41467_2024_45902_MOESM10_ESM.xlsx-Tab3_GSEA_GMT_Gene_Set-Unnamed_519
Genes (26): EIF5, SLC1A4, CAPRIN1, PIK3C3, RPS5, SLC39A11, RIDA, GINS3, SMPDL3A, GLO1, ZSCAN32, AKT1, SHTN1, PGM2, SKIL, EFNA4, NPVF, ACVR1, CEBPG, OPRD1, VSX1, POLE3, SLITRK3, IPO5, RAB11FIP4, OR5M1

Column: 41467_2024_45902_MOESM10_ESM.xlsx-Tab3_GSEA_GMT_Gene_Set-Unnamed_520
Genes (26): OR5M10, NR2E1, HOXA1, PGP, POLR2K, NDUFS1, HES2, RPA1, RPS6, LHX8, SIRT2, SLC35A3, ELOVL4, GSDMA, MRC2, CHERP, SLC10A3, RAB17, RETREG1, AGPAT3, GLE1, HS2ST1, BLZF1, SETBP1, EIF5A, MTPAP

Column: 41467_2024_45902_MOESM10_ESM.xlsx-Tab3_GSEA_GMT_Gene_Set-Unnamed_521
Genes (26): GNE, UBAP2L, SLC14A1, SERPINB7, TENM2, POLR3H, ATP6AP2, RAB27A, EPG5, GCH1, PHB1, OR5P2, NOP53, AAMP, HHEX, NYX, SLC12A5, SPON2, WNK4, HS6ST1, GJB6, SS18, SPICE1, EIF6, RPS7, TAC1

Column: 41467_2024_45902_MOESM10_ESM.xlsx-Tab3_GSEA_GMT_Gene_Set-Unnamed_522
Genes (26): APOE, RAB32, HSD17B2, POLQ, RPS8, FGF11, OR5P3, OC90, PGS1, RHOQ, SCD5, PPM1N, TBC1D8B, ZDHHC9, TGFBR2, DAZAP1, ELAC2, STIP1, JADE2, GMNN, H4C14, LOXHD1, DUSP6, DMAC2L, PRR22, SLC15A3

Column: 41467_2024_45902_MOESM10_ESM.xlsx-Tab3_GSEA_GMT_Gene_Set-Unnamed_523
Genes (26): GMPS, ZIC3, ANP32A, CSAD, PRKG1, PTTG1IP, PTGER4, ITGA10, PSMC3IP, SHANK2, RRM1, SLC16A1, PLXNA2, JADE3, PARD3, TENT5C, CTIF, ELL, PPOX, ZNF385A, SPATS2, OLIG2, OR8U3, HSF2, RAB33A, BTBD3

Column: 41467_2024_45902_MOESM10_ESM.xlsx-Tab3_GSEA_GMT_Gene_Set-Unnamed_524
Genes (26): DYM, OR5T1, GNG12, PPP1CB, RRP1, PLCG1, RAB38, PHF5A, MAL, DTNA, NPLOC4, BTN3A3, RBM6, FAM13C, RAB35, HMG20B, KLF4, GNB1L, OLIG3, HSP90AA1, NBR1, SLC16A2, ACSL5, DDX10, ELOVL1, OTOP2

Column: 41467_2024_45902_MOESM10_ESM.xlsx-Tab3_GSEA_GMT_Gene_Set-Unnamed_525
Genes (25): RAB3A, ITSN2, OPALIN, RPL17-C18orf32, GMPR2, CHCHD1, PPP1R12A, RACK1, PHLDA2, RAB2B, RRP12, ABCC8, OR5T2, FFAR4, ELP2, HCFC2, PPIB, OTOGL, ATG12, RAB11FIP3, HSP90AB1, RBBP7, GTF2H2C, YWHAZ, SLC16A9

Column: 41467_2024_45902_MOESM10_ESM.xlsx-Tab3_GSEA_GMT_Gene_Set-Unnamed_526
Genes (26): THAP1, WDFY2, NT5DC1, EFNA1, ELP3, SLC38A2, PKNOX1, RRS1, MEX3C, DUSP3, SCLY, CLIC6, OR5T3, PPP1R18, HS2ST1, INTS6L, ABCC5, RASL10A, RAB3C, SCAF11, GMPR, ZNF445, HSPA8, GNL2, OPN1LW, TFAP2C

Column: 41467_2024_45902_MOESM10_ESM.xlsx-Tab3_GSEA_GMT_Gene_Set-Unnamed_527
Genes (25): TCF4, GREB1, RTCB, CXCL16, PPP1R3F, ADRB2, PHF11, GNL3, NOL4, ING1, OPN5, GPX3, PTPN2, PLCB1, PTPRZ1, DTYMK, OR5V1, HSPA9, DCTD, ELP5, PMEPA1, UBE2T, ECHS1, RAB6B, ZNF436

Column: 41467_2024_45902_MOESM10_ESM.xlsx-Tab3_GSEA_GMT_Gene_Set-Unnamed_528
Genes (25): OR5W2, RUVBL2, PCDH11X, S100A10, ADAM23, UBC, BGLAP, TFAP2E, VTA1, C21orf91, HDAC6, NAPG, PXMP2, CPT1A, RAP1GAP, OR10A2, ELP6, ZFAND4, NEDD4L, GNL3L, FERMT3, SLFN11, ATP6V1G1, BLOC1S6, PPP2R1B

Column: 41467_2024_45902_MOESM10_ESM.xlsx-Tab3_GSEA_GMT_Gene_Set-Unnamed_529
Genes (25): PLLP, ZNF750, ADAM9, TRAF1, PCDH9, PPP2R2B, HSPD1, ZNF532, ETV7, OR10A4, PELP1, EMC1, ATF1, EPB41L4A, SLIT2, GOLT1B, TOX3, SACM1L, APEX2, FANCF, OR6A2, CKM, C2CD4A, CYREN, RASEF

Column: 41467_2024_45902_MOESM10_ESM.xlsx-Tab3_GSEA_GMT_Gene_Set-Unnamed_530
Genes (26): SEC11C, PRKCA, SMAD3, ARID3C, PTPN13, PRPS2, SIAH2, CDX2, GSR, G0S2, ERBB4, ZNF451, HS6ST2, HSPH1, UTRN, OR6K6, RASGEF1A, NHSL3, LMNA, OVOL1, PMM2, SAE1, GON4L, EMC3, SEC61A2, OR10A5

Column: 41467_2024_45902_MOESM10_ESM.xlsx-Tab3_GSEA_GMT_Gene_Set-Unnamed_531
Genes (26): HTATSF1, EMC4, ZC3H11A, LRP8, RCBTB2, GOSR2, CDKN2AIP, FBXO36, OR10H1, GPR158, ZBTB5, METTL13, PYGO2, WDR13, H1-0, PNO1, CX3CR1, ADRB1, OR6S1, PROCR, GRP, GIP, HTR1E, RASIP1, PPP4R3C, SAMM50

Column: 41467_2024_45902_MOESM10_ESM.xlsx-Tab3_GSEA_GMT_Gene_Set-Unnamed_532
Genes (25): PHF12, GPATCH1, EPN2, PAX9, IDH3G, RNF152, ACAN, LHX6, HYLS1, TRPM2, OR6V1, EMC7, SAP18, OR10H2, TAF5, SLC7A2, ASTN1, NDC1, RASSF2, SAT1, EIF4E, PNP, PRRC2B, SMOC1, GPR37

Column: 41467_2024_45902_MOESM10_ESM.xlsx-Tab3_GSEA_GMT_Gene_Set-Unnamed_533
Genes (24): OR10H3, NOP16, ICMT, HS3ST3B1, PRRG1, RAD54L, BTD, USF1, KDSR, CXCL10, ENO1, ZNF777, KCNK1, GPKOW, CHML, RIOK3, PRAME, FOXD4L4, OR7A17, PCDH10, RASSF3, PNPO, SMURF2, LHX2

Column: 41467_2024_45902_MOESM10_ESM.xlsx-Tab3_GSEA_GMT_Gene_Set-Unnamed_534
Genes (26): POC1B, OR7C2, ID2, RRAGA, TMEM131L, ZDHHC11, GPN1, ALOX5AP, GADD45G, PNPT1, SPATS2L, CD99L2, ABCC11, RMDN1, VAX1, PRRT3, TEPSIN, SARS2, REEP6, SNED1, VPS4B, HOXB8, OR10J1, LPP, DNAJA4, RPS7

Column: 41467_2024_45902_MOESM10_ESM.xlsx-Tab3_GSEA_GMT_Gene_Set-Unnamed_535
Genes (26): MPHOSPH6, CCNE1, OR10R2, RENBP, EIF4EBP1, ZER1, CDH7, EP400, SOCS5, POLE2, DUOXA2, NOS1, SGK1, MMP11, IDH3A, PRICKLE2, GPN2, OR7D4, PSRC1, MRPS35, SET, SART3, PRSS21, NPR3, KCNMB4, UBFD1

Column: 41467_2024_45902_MOESM10_ESM.xlsx-Tab3_GSEA_GMT_Gene_Set-Unnamed_536
Genes (26): CCDC117, PRSS23, POLE3, TNFAIP6, PRKCB, GOLGA8A, AGPAT1, SBNO1, RGS1, LEPROTL1, ADRA2A, OTUD7A, ATXN7L1, EPRS1, COX7B, OR10S1, EML6, SOD3, UGGT1, PCDH8, GLYCTK, OR7G2, GPN3, DSEL, IDO1, GUCD1

Column: 41467_2024_45902_MOESM10_ESM.xlsx-Tab3_GSEA_GMT_Gene_Set-Unnamed_537
Genes (26): HOXC4, IFI44, PROK2, LYSMD2, POP5, UBE2Z, PSCA, GRB2, AFDN, TMX3, SDAD1, ERAL1, FIGLA, OR10X1, POLE4, RGS10, ACTR1B, TPGS2, SOX9, TIMM10, FXYD4, TMEM53, MOSPD1, ILF3, OR8A1, IFT81

Column: 41467_2024_45902_MOESM10_ESM.xlsx-Tab3_GSEA_GMT_Gene_Set-Unnamed_538
Genes (26): LONRF2, OR10Z1, HACD2, RAN, ERCC2, AHNAK2, SDHC, PSMD10, GDNF, RPAP1, IFRD1, GRPEL1, CCDC88A, POLR1B, OR8B8, NDST2, LTK, KIF5B, ANKRD27, NUP62CL, NFE2L2, MVD, SOCS6, LGALS3BP, SP100, RGS20

Column: 41467_2024_45902_MOESM10_ESM.xlsx-Tab3_GSEA_GMT_Gene_Set-Unnamed_539
Genes (24): ERCC3, USP15, RABGAP1, OR8G5, PTGER4, MCRS1, IGF2BP1, GRWD1, POLR2F, RHBDD3, HSPA9, NEUROD2, ZCCHC24, DDR1, NETO1, CACNB2, GASK1B, DSP, SPANXC, OAT, INPP4A, OR11A1, SEC13, WDR48

Column: 41467_2024_45902_MOESM10_ESM.xlsx-Tab3_GSEA_GMT_Gene_Set-Unnamed_540
Genes (25): FASN, TIMM21, TGFB2, OR8U1, OR12D2, ZBTB16, ASTN2, PTGES, POLR3B, SPANXD, GSPT1, RHOQ, SF3B5, KLF7, IL1RAP, CBX3, HCLS1, CADM1, ERH, DDX18, KRTAP3-1, SEH1L, LY6G6D, TINF2, PTHLH

Column: 41467_2024_45902_MOESM10_ESM.xlsx-Tab3_GSEA_GMT_Gene_Set-Unnamed_541
Genes (25): ILF3, SYNE1, HMGB1, CDK4, C12orf76, OR12D3, ZSWIM6, SPATA18, GTF2A1, PECAM1, RHPN1, ERVW-1, EPS8, CNDP2, PKP2, POLR3K, SYT1, PTGR1, MAN2B2, SF1, OR9Q2, COL9A2, EFHD2, ABCA7, EPAS1

Column: 41467_2024_45902_MOESM10_ESM.xlsx-Tab3_GSEA_GMT_Gene_Set-Unnamed_542
Genes (25): OTOP1, POP1, LSS, SLC35A3, RIMS4, BUD23, SF3A2, NCAM1, CDC123, OR13C3, NEUROG1, PTGS1, GTF2A2, SPATS2L, DHRS2, CRYBA4, TPGS1, ARHGAP19, FOXD4L4, VANGL2, GBF1, IMMP1L, EPAS1, LIN28A, ESF1

Column: 41467_2024_45902_MOESM10_ESM.xlsx-Tab3_GSEA_GMT_Gene_Set-Unnamed_543
Genes (25): ESPL1, HACD3, OR13D1, KAT7, PA2G4, IMPA2, ZCCHC2, GPS2, SF3A3, SPDL1, POP4, CSRP2, BCLAF1, PTGER2, FGL2, HMOX1, RLBP1, RASGRP1, UBE2S, HCN2, GTF2B, OTOP3, CYSRT1, ECE1, FAM199X

Column: 41467_2024_45902_MOESM10_ESM.xlsx-Tab3_GSEA_GMT_Gene_Set-Unnamed_544
Genes (25): TMEM259, IPO7, CASP9, GTF2E1, OTOR, ADRA2A, INSRR, FABP4, OR14A16, ERAP1, SPEG, AIM2, PTPN12, GABRA4, ESPN, ERO1A, MCM6, GTF2B, SRSF6, PRR14, SF3B1, POP7, KCNQ3, RNF125, SCUBE1

Column: 41467_2024_45902_MOESM10_ESM.xlsx-Tab3_GSEA_GMT_Gene_Set-Unnamed_545
Genes (25): TLL1, OTP, HSPH1, HNRNPC, POPDC3, CYP2A6, CSMD1, MREG, GTF2F1, DLX1, CD46, PTRH1, KRT12, RNF144B, ETF1, RARRES2, OR1A1, SCAMP4, DCC, IQGAP3, SPIN1, SF3B2, GHR, RNF208, SPAG5

Column: 41467_2024_45902_MOESM10_ESM.xlsx-Tab3_GSEA_GMT_Gene_Set-Unnamed_546
Genes (25): EDNRA, OTX2, EWSR1, ISG20L2, IRAK1, LSM6, SPOCD1, PTS, C11orf96, SF3B3, BRF1, DTD1, OR1A2, CTCF, RAB3GAP1, PLPP2, PITX2, VDR, PTGFR, ROBO2, GTF2F2, MKI67, TLE2, CDCA7, IL33R

Column: 41467_2024_45902_MOESM10_ESM.xlsx-Tab3_GSEA_GMT_Gene_Set-Unnamed_547
Genes (25): ZNF365, CSNK1A1, SF3B5, EXOC1, PXN, ZYX, MRPL38, PANX3, TSPAN3, GNAZ, ROPN1, TMOD2, GLIPR2, ISM2, MAP2K2, AKTIP, PHB2, CBR3, SPOCK1, FAM120AOS, PPAT, GTF2H1, DONSON, CTCF, OR1B1

Column: 41467_2024_45902_MOESM10_ESM.xlsx-Tab3_GSEA_GMT_Gene_Set-Unnamed_548
Genes (24): MYCBP2, PPFIA4, SPRED3, CHAF1A, GTF2H3, CHMP5, ISOC1, NDUFA11, GMPS, OR1D2, PAX1, MSC, RAB1A, CDT1, ZNF644, MSX1, SIAH1, DIP2A, ARHGAP27, EXOC2, SKP1, PDXP, ROPN1B, HSPA1B

Column: 41467_2024_45902_MOESM10_ESM.xlsx-Tab3_GSEA_GMT_Gene_Set-Unnamed_549
Genes (24): PPID, GRM7, RTCA, ITGB3BP, N4BP3, LRG1, PAX4, ASCL1, CSTB, SLC35B1, KDM4B, SRF, ADPRHL1, EXOC3, RAB2A, EIF2B5, DCAF16, GTF3A, LAMA5, ZCCHC14, OR1E1, MAX, DTX3, DHX15

Column: 41467_2024_45902_MOESM10_ESM.xlsx-Tab3_GSEA_GMT_Gene_Set-Unnamed_550
Genes (24): OR1E2, GPR101, RRBP1, C5orf15, NHP2, LRRCC1, SRGN, GTF3C1, PRELID3B, PBOV1, KAZALD1, PPIF, ITPK1, EXOC4, MYL12A, PTPRS, S100A5, ARRB1, KRT27, TYMS, ISL1, KDM4A, RAB31, SLC25A4

Column: 41467_2024_45902_MOESM10_ESM.xlsx-Tab3_GSEA_GMT_Gene_Set-Unnamed_551
Genes (24): EXOC5, VAV1, TSPAN9, PDCL2, STEAP4, SLC27A4, FKBP10, RAB42, ARCN1, FABP1, GTF3C3, HIRA, TRIM68, PTF1A, PLPPR1, PRXL2A, SRPX2, PPIH, NR2C2AP, ITPR3, THNSL2, SLU7, UBE2E1, OR1G1

Column: 41467_2024_45902_MOESM10_ESM.xlsx-Tab3_GSEA_GMT_Gene_Set-Unnamed_552
Genes (24): RNF123, CENPI, SMC1A, RABGGTB, PDE6H, RAB7B, TEX261, TRIM31, SSC5D, GATM, OR1L6, PITX1, LAMA2, LRR1, EEF2, CERS4, EXOC7, ALG12, ACD, CSRNP2, LOX, PAFAH1B1, JOSD1, GTF3C4

Column: 41467_2024_45902_MOESM10_ESM.xlsx-Tab3_GSEA_GMT_Gene_Set-Unnamed_553
Genes (24): EXOC8, GLRX5, ZNF699, PDILT, HUWE1, GTF3C5, KRAS, GTPBP3, DKC1, ADH1C, PPM1E, WNT1, TGFBRAP1, SMC2, CTNND1, DIS3, JPH1, OR1N2, MYBPH, YIPF5, KCNH3, RAB8B, LGR5, SSTR1

Column: 41467_2024_45902_MOESM10_ESM.xlsx-Tab3_GSEA_GMT_Gene_Set-Unnamed_554
Genes (24): GTF3C6, HOXA5, INPP5D, PDE4A, SLIT3, SMC4, PELI3, RABGAP1, MSH6, HOXA9, TOP1, FTSJ1, WT1, KCNA2, ST6GALNAC4, OTX2, OR1S1, HLA-DRB4, PDX1, NABP1, P2RX4, EXOSC1, PPM1G, EGFR

Column: 41467_2024_45902_MOESM10_ESM.xlsx-Tab3_GSEA_GMT_Gene_Set-Unnamed_555
Genes (23): ZNF136, GPRC5B, GTPBP10, ST8SIA5, SRPX2, KCNE3, ESD, PDYN, PPP1R1A, TM6SF1, MEPCE, ANXA9, CNOT2, PRMT1, RABGAP1L, SMU1, TIMM8B, RNF182, CHAC1, OR1S2, EXOSC10, NCKIPSD, GNB3

Column: 41467_2024_45902_MOESM10_ESM.xlsx-Tab3_GSEA_GMT_Gene_Set-Unnamed_556
Genes (21): IL15RA, DMXL2, MKI67, OGT, PGK2, PON3, OR2AK2, IER2, EXOSC2, RAC2, MAP2K6, PPRC1, RPL23A, HES2, ZFAND1, STAC, KCNK3, SNAPC1, FAM163A, GTPBP4, SNX30

Column: 41467_2024_45902_MOESM10_ESM.xlsx-Tab3_GSEA_GMT_Gene_Set-Unnamed_557
Genes (23): RAE1, PACS1, MTG2, SPATA18, NSD1, PRIM2, OTP, KCNMA1, MSR1, RLF, FANCI, THSD1, PGLYRP2, SAXO6, STC1, SNAPC2, CYP4F22, CTNNAL1, EXOSC3, NPC2, DNA2, OR2AT4, KCNQ5

Column: 41467_2024_45902_MOESM10_ESM.xlsx-Tab3_GSEA_GMT_Gene_Set-Unnamed_558
Genes (24): CA4, NHSL1, DCTN6, TNRC6B, KCTD3, STC2, CXorf58, TMEM63B, EXOSC4, GUK1, TMEM38A, OR2C1, SNAPC4, HTRA2, CD19, MMP11, RGS10, PRMT1, RANGRF, BNC1, FRMD5, TMEM154, PGLYRP3, TEX10

Column: 41467_2024_45902_MOESM10_ESM.xlsx-Tab3_GSEA_GMT_Gene_Set-Unnamed_559
Genes (24): SNRNP200, EN2, HOXD11, HARS1, PRKAB2, KCTD9, PPP3CA, STEAP2, CENPF, COLGALT1, EXOSC5, RAP1B, HAUS5, OR2C3, PRICKLE1, DDX3X, PHC3, CTSB, ITGB3BP, PIWIL1, MDH2, PRR5L, PRMT3, TTF2

Column: 41467_2024_45902_MOESM10_ESM.xlsx-Tab3_GSEA_GMT_Gene_Set-Unnamed_560
Genes (24): GAD2, HARS2, SIVA1, OR2D2, RGPD4, CD47, SNRNP25, PPIG, GPR50, RAP1GDS1, MAFB, PRPF40A, KCNN1, STK33, MRPL23, SLC18A3, GOT1, PIWIL3, DPYSL3, ZMAT4, TOP1, CCNE2, KDELR2, EXOSC6

Column: 41467_2024_45902_MOESM10_ESM.xlsx-Tab3_GSEA_GMT_Gene_Set-Unnamed_561
Genes (24): CLDN12, PLA2G2E, PAX3, HAUS1, DLD, DPY30, RNF145, STX1A, EXOSC7, CBX4, SNRNP27, LBP, CNRIP1, ZSCAN5A, RAP2A, PRKCE, OR2D3, ADAM22, SON, PRPS1, ARRDC2, YBEY, HADHA, KDSR

Column: 41467_2024_45902_MOESM10_ESM.xlsx-Tab3_GSEA_GMT_Gene_Set-Unnamed_562
Genes (24): PLA2G2F, AP4S1, HMGB3, HFE, GFRA1, SNRNP35, APOBEC3D, STRA6, SULF1, GRAMD2A, OR2F1, PRR15L, NSF, HAUS2, TRMT2A, RASL10A, EFHC1, PCLAF, IL20RA, CHEK2, TSHZ3, EXOSC8, DHX32, PPM1E

Column: 41467_2024_45902_MOESM10_ESM.xlsx-Tab3_GSEA_GMT_Gene_Set-Unnamed_563
Genes (23): MATCAP2, ZDHHC11, SNRPA, ZNF507, MIPEP, OR2G2, HAUS3, SUSD1, CHAF1B, ZNF22, RASSF7, FAH, MEAF6, FFAR4, FRMD4B, PSD4, SNRNP70, EXOSC9, ESPN, PLA2G4E, RNASEH2A, TRADD, FGF7

Column: 41467_2024_45902_MOESM10_ESM.xlsx-Tab3_GSEA_GMT_Gene_Set-Unnamed_564
Genes (24): OR2G3, PNLIP, PIP5K1C, PAFAH2, KIAA1143, THEMIS2, FAF2, RHPN2, C1orf35, NSMAF, OSER1, EXT2, RELB, PSMA3, SYBU, LRP2, SLC39A7, CBLN1, CABP7, WASL, BIRC5, CCT2, HAUS4, SNRPA1

Column: 41467_2024_45902_MOESM10_ESM.xlsx-Tab3_GSEA_GMT_Gene_Set-Unnamed_565
Genes (24): PAPPA, DYNC2I2, ASB7, JCAD, ADAMTS14, FAM133B, OR2H1, ZNF35, SYDE1, AKR1C3, CDKL5, REPS2, PNLIPRP1, PSMA5, HAUS5, FZD2, SNRPD1, HOXB8, EWSR1, HOXC6, GARRE1, EAF1, PRDM12, ACOX3

Column: 41467_2024_45902_MOESM10_ESM.xlsx-Tab3_GSEA_GMT_Gene_Set-Unnamed_566
Genes (24): RPL27A, PSMD1, DIO3, CTR9, NOLC1, GPALPP1, RFC1, SNRPD2, HOXC6, SUPT5H, SLC7A5, RPS19BP1, ESRRA, TIMCC, SYT1, HAUS6, ASCL1, PNPLA5, BANF1, SLCO5A1, LPCAT1, WNT16, OR2J2, CD44

Column: 41467_2024_45902_MOESM10_ESM.xlsx-Tab3_GSEA_GMT_Gene_Set-Unnamed_567
Genes (24): ECH1, HAUS7, E2F8, IMMP2L, LCOR, VSIG2, RNF123, PSMC4, TAGLN, RAMAC, PSMD12, KCNQ3, NEXMIF, SLX9, SNRPD3, USP47, RFTN1, MKX, RNF11, PIGU, KIAA1671, IDO1, OR2L3, POM121L12

Column: 41467_2024_45902_MOESM10_ESM.xlsx-Tab3_GSEA_GMT_Gene_Set-Unnamed_568
Genes (23): POTED, NR2F2, LAMB3, ELOVL3, LXN, NDC80, MAP3K10, RNF167, RGMB, SEC61G, LAYN, HAUS8, TAP1, DHX57, PSMD13, FGD4, SGPP2, GATA2, KIF11, GALNT3, OR2T1, PRKD3, SNRPF

Column: 41467_2024_45902_MOESM10_ESM.xlsx-Tab3_GSEA_GMT_Gene_Set-Unnamed_569
Genes (24): NIN, FAM25G, NONO, KIF13B, POTEG, ZNFX1, PABPC1L, HBS1L, ARHGEF28, CEACAM6, APOO, RPS6, TBX3, SNW1, TTYH1, SIK1, CCT5, ME1, OR2T10, FGF7, UBE2S, PSMD14, MSRB1, LUZP1

Column: 41467_2024_45902_MOESM10_ESM.xlsx-Tab3_GSEA_GMT_Gene_Set-Unnamed_570
Genes (23): EIF2AK1, POTEH, ARHGEF7, ZBTB24, ABTB2, NDUFAF7, OR2T12, KIF14, OGFRL1, FAM32A, AFG2B, POLR1A, TCEAL3, RGS3, ZFP36L1, PTPRE, PSMD2, MCAM, VRK1, TNFSF10, HCFC1, MMEL1, RPS19

Column: 41467_2024_45902_MOESM10_ESM.xlsx-Tab3_GSEA_GMT_Gene_Set-Unnamed_571
Genes (23): CYP26C1, TCF4, CEP170B, SINHCAF, RCN1, CDK5R2, HDAC4, ALX1, HEATR1, PSME3, OR2T2, RIC8A, CIC, UBR7, PAXIP1, SPC24, POU4F2, OS9, MYBBP1A, UBE2D3, TTF2, KIF15, SP100

Column: 41467_2024_45902_MOESM10_ESM.xlsx-Tab3_GSEA_GMT_Gene_Set-Unnamed_572
Genes (23): COL2A1, AKAP13, TCP11L2, POU4F3, XRCC1, PSMG1, TNFRSF19, KIF18A, MINDY1, VASN, OR2T27, HNRNPLL, RILP, SPC25, GHR, BABAM1, RPRML, TMEM177, PHC2, XAF1, CNIH1, HEATR3, MAP3K5

Column: 41467_2024_45902_MOESM10_ESM.xlsx-Tab3_GSEA_GMT_Gene_Set-Unnamed_573
Genes (22): RIMBP3, SERPINB3, TDRD9, OR2T33, POU5F2, HTR2C, CARHSP1, PJA2, PTDSS1, MINDY2, FECH, HELQ, MAB21L4, SRBD1, MSH3, NDUFA3, KIF18B, RFC4, ING4, CLPTM1, ZCCHC14, GNG12

Column: 41467_2024_45902_MOESM10_ESM.xlsx-Tab3_GSEA_GMT_Gene_Set-Unnamed_574
Genes (23): HACD3, SRP19, RIPK4, ARHGEF6, ESAM, HINFP, PPP3R2, RUMY2, HOPX, LARP4B, OR2T4, TENM2, GART, S100A13, PCLAF, TCF4, KIF20B, ERCC1, HOXA10, E4F1, PAX8, PTGFR, SPAG5

Column: 41467_2024_45902_MOESM10_ESM.xlsx-Tab3_GSEA_GMT_Gene_Set-Unnamed_575
Genes (23): RMI2, MGAT4B, BABAM1, PTPN7, EEF2KMT, EPB41, COL9A2, QPCT, LAMP3, CYTH3, MAP3K14, MEGF11, SRRM1, AP2S1, PPM1E, MCL1, EMP2, KIF23, RPP25L, TFE3, HJURP, OR2T5, PRAMEF1

Column: 41467_2024_45902_MOESM10_ESM.xlsx-Tab3_GSEA_GMT_Gene_Set-Unnamed_576
Genes (23): SGMS1, OR2W1, TLL1, RBBP8, KIF2A, FAM86B1, SRRT, RILPL2, NDUFB3, HMGCR, LZTR1, PTS, CARD8, SMO, POLD3, QPCTL, PRAMEF2, RNF169, CCNF, IDNK, TFPI, SCP2, GPC5

Column: 41467_2024_45902_MOESM10_ESM.xlsx-Tab3_GSEA_GMT_Gene_Set-Unnamed_577
Genes (23): PUS1, PRAMEF4, PWP1, CMA1, CIAO2B, APCDD1, MNX1, IFIT5, NPTX1, PPP1R26, GRWD1, TFPI2, HMGCS1, GXYLT2, PTTG2, SRSF1, PTBP3, FBXO30, KIF2C, OR3A1, SYTL4, KRT31, HSPA6

Column: 41467_2024_45902_MOESM10_ESM.xlsx-Tab3_GSEA_GMT_Gene_Set-Unnamed_578
Genes (23): CDH7, NOX1, ROM1, TRPM4, SRSF2, IDS, FARS2, RPL8, HNRNPA1, CGRRF1, TRIM13, KIF4A, OR3A2, ZMYND11, CAMK4, VCL, TGFB2, UHRF1, MAPK4, PUS7, DNASE1, PRAMEF7, EFNA3

Column: 41467_2024_45902_MOESM10_ESM.xlsx-Tab3_GSEA_GMT_Gene_Set-Unnamed_579
Genes (23): POLR2I, F2RL1, HNRNPA2B1, TF, WNT2, ARID1A, PKMYT1, OR3A3, ADAM7, FARSA, ROR1, NAGS, SRSF3, TGFBR2, FNDC3B, KIF5B, PIH1D1, GJA3, ZDHHC6, PVR, AQR, PRB1, CADM1
